Paper: PMC6006255
Gene lists read by software from the paper's tables and supplementary files (Rummagene). Names were converted to human gene symbols, whatever the organism studied; row order is not kept.

Column: 41598_2018_27686_MOESM2_ESM.xlsx-Sheet1-GN
Caption: Dataset 1
Genes (495): B2M, RPS10, RPS15, SQSTM1, DSTN, KPNB1, RPS19, DESI2, PBXIP1, RPS26, CCT2, PLCH1, RPS2, HMGA1, GET3, RPS23, BRD9, H1-4, CHP1, RPL17, LGALS3BP, RAB14, SCP2, RBMX, FLNC, TWSG1, APOL3, TUBB, RUVBL2, AHNAK, SPART, HSPE1, ERLIN2, PGK1, PCBP2, RPL29, HNRNPD, TXNDC5, RPS7, DHRS3, MANF, MESD, RPL27A, H2AX, COLGALT1, CNP, PRR11, NSDHL, PRDX3, THRAP3, SSR1, USP33, GRN, IQGAP1, DLD, RPL14, RPL6, SDF2L1, RAB5A, UBQLN1, COX7A2, DBI, TPM4, ANXA6, CCT5, VIM, NPM1, NUCLEOLIN, NPLOC4, PRDX5, PFN1, TMT1B, GNB1, RPL23A, RPS3A, MYDGF, TPI1, IKBIP, HMGB1, HNRNPK, ACSL4, ACADVL, ATP5PD, HNRNPA2B1, BSG, TUBA1B, HSPD1, CSRP1, HNRNPH3, H1-0, DHDDS, EMC2, ATL3, LDAH, RPS5, YBX1, FLNA, CCT6A, SF3B2, REEP5, RPL35A, PDIA3, LPCAT1, HSD17B4, AUP1, GANAB, SUB1, LDAF1, RPS21, PSAP, RUVBL1, ATG2A, ERP44, S100A10, HSD17B7, YWHAE, DDX3X, BAG2, ESYT1, GNB2, ABHD5, RPL27, PCNA, NUCB1, HLA-A, STAU1, HSPA9, RAB21, RPL31, RPS27A, PTPN1, SYNCRIP, MYL6, RPL24, EIF4A1, RPS3, RPS11, RAB32, KRAS, HNRNPAB, VAPA, RDH10, H1-5, ANXA2, G0S2, RPS17, CTSD, SPDL1, HSPA8, GAPDH, LRRC59, P4HA2, RPL13, RAB18, POR, MYH9, LMNB2, PRDX4, RPL32, RPL12, CKAP4, HADHA, RAB5C, SSRP1, TMED7, RAP1B, NDUFB10, PRSS1, ARL6IP5, PLS3, PHGDH, RAB7A, HNRNPM, XRCC6, RTN4, RPS4X, FUS, SQLE, OTULINL, H2AC12, PITPNB, ATP5F1B, ITGB1, COX5B, S100A9, PCBP1, RACK1, CRTAP, TUBB4B, TPRG1L, SRP14, FBL, RRBP1, GNG12, HSP90B1, PACSIN2, RPL34, RPL11, SCCPDH, CALR, CAPRIN1, KRT8, CD99, ANXA5, PDIA4, ELMOD2, RPL35, RAB3D, RPL23, KIF16B, PRAF2, VPS13A, ERO1A, H3C1, CALD1, RAB5B, RAN, FADS2, CAVIN1, LGALS1, ILF3, GNAI2, AKAP12, NT5E, DARS1, ACTN4, RPN1, H1-2, RHOG, RPL22, TMT1A, HNRNPA1, HSP90AB1, RPL30, MRPL12, ALG5, CD9, GK5, PHB1, SDF2, ACTR3, FKBP2, RAB34, RCN2, LASP1, SNRPD2, PARP1, CAV1, NAMPT, SOD2, DNAJB2, ENO1, RPL8, MFGE8, RPS12, YWHAZ, RPLP1, PKMYT1, LMNA, ATP5F1A, C18orf32, RFC4, HYOU1, PA2G4, HPCAL1, PSIP1, HSPB1, VAPB, RPL15, RPL7A, UBE2G2, AAAS, RAB2A, PNPLA2, PPIA, PPIB, RAB31, RAB27A, RPL18A, PCYT1A, MDH2, H1-3, CFL1, RPL7, ABCF2, RAB1A, PLOD2, HEXB, H1-10, LIPE, PNPLA3, TACC1, RPL21, DHRS1, TXNDC12, CCNB1, RBM39, P4HB, ACSL3, CYB5R3, ACTB, COPE, RPL28, RAB1B, UGGT1, ALDOA, ATP5IF1, SND1, SFPQ, RPS28, PLIN2, HNRNPC, CD44, ACTN1, SNRPN, ALG2, RPL10A, TUBB6, GLUD1, SUPT16H, RAC2, RHOA, VCP, BCAP31, FAM177A1, WDR45, HSP90AA1, RAB10, HSDL1, RPLP2, DCD, PLOD3, APMAP, LMAN1, HSPA1B, NDUFAF2, UBXN4, ARFGAP1, CANX, FAU, RAB6A, KRT10, SEC22B, NPTN, SLC25A5, PTRH2, HNRNPA0, DNAJA1, BASP1, RPSA, RPL3, CTNND1, TMED10, H2AZ1, PRKCSH, RPS16, CBX1, HSD17B11, SDHA, PCYOX1, PGRMC1, H2AC21, LMNB1, PRDX1, AIFM2, PKM, RAB24, TRIM4, RPL37A, HILPDA, RAB35, C1QBP, RPL10, DDX5, RPS13, KRT18, VDAC2, RTRAF, G3BP1, NONO, RAB9A, TUBA1A, LPCAT4, CALU, RPS18, RPL9, CALM1, TPD52L2, IMPDH2, RPL18, ARHGDIA, CDK1, RPL26, MBLAC2, CD59, PGAM2, MATR3, LSS, RPL36, HSD17B10, UBA1, GPX4, RCN1, STOML2, RAB8A, KTN1, KRT1, CYB5A, NENF, TFRC, S100A6, COX5A, ETFA, TUFM, VAT1, SERBP1, LAMP1, SKP1, PISD, DDOST, RPLP0, NAPA, CORO1C, EEF1A1, ERLEC1, RAB8B, EEF2, SYTL4, RALB, OPA1, RPL5, EMC7, RPS8, MAP1B, ERH, SRP54, RPS20, YWHAB, ERP29, PLA2G4C, GPAT4, PGS1, NUS1, ECHS1, RALA, PABPC1, MVP, HDLBP, STMN1, VDAC1, HNRNPU, S100A13, MSN, UFD1, ACACA, CDC42, PDIA6, RPS6, NUCB2, FN1, SERPINH1, CYB5B, HSPA5, PHB2, CNN3, NSF, CHMP6, ATP2A2, CCT3, RPL19, H4C1, NDE1, XRCC5, HTATIP2, RPL4, HNRNPH1, SERPINE1, PLIN3, RPS24, DPYSL3, BANF1, EZR, PRKAR1A, RAB3B, HADHB, DHRSX, PSMC3, FAF2, ANXA1, PRKDC, AGPS, FLNB, RAC1, RPS25, RPL38
